Paper: PMC8894425
Source: Rummagene, which extracts columns of genes from supplementary tables. Genes are given as human symbols even where the study used another organism, and not in the table's order.

Column: 12276_2022_Article_731.nxml--Gene
Caption: and 5 hypomethylated regions in tumor tissues. For instance, the genomic location of chromosome 7:27,**1**  Candidate CpG islands and their matched genes selected from the targeted bisulfite sequencing data of 90 CRC patients are listed, and information pertaining to the genomic and functional location of CpG islands and their adjacent gene name is providedHOXA3TRPM4GPR75-ASB3NR5A2PDX1PCDHGA2HOXA-AS3GRIN2DPITX1VIPR2KHDRBS2TFAP2A—NPYGDF6CNMDSLITRK4EN2FGF14ARPAX5ARMCX5-GPRASP2PITX2MSX1MSCCCDC8FAM49BCNGA3SOX11EHBP1L1NR2E1HIST2H2BA (H2BP1)KLHL1GeneZCCHC14SLC29A4PROCRGNG4INPP5D
Genes (35): AR ARMCX5-GPRASP2 CCDC8 CNGA3 CNMD CYRIB EHBP1L1 EN2 FGF14 GDF6 GNG4 GPR75-ASB3 GRIN2D HOXA3 INPP5D KHDRBS2 KLHL1 MSC MSX1 NPY NR2E1 NR5A2 PAX5 PCDHGA2 PDX1 PITX1 PITX2 PROCR SLC29A4 SLITRK4 SOX11 TFAP2A TRPM4 VIPR2 ZCCHC14
